Paper: PMC3800223
Gene lists read by software from the paper's tables and supplementary files (Rummagene). Names were converted to human gene symbols, whatever the organism studied; row order is not kept.

Column: v1.xml-Table_3-Gene
Genes (5): DNAAF4, CNTNAP2, DCDC2, KIAA0319, FOXP2
